Paper: PMC13620118
Source: Rummagene, which extracts columns of genes from supplementary tables. Genes are given as human symbols even where the study used another organism, and not in the table's order.

Column: v1.xml-Table_1-Unnamed_0; v1.xml-Table_1-Unnamed_4
Genes (6): SYP, GPHN, DLG4, GAP43, AIF1, PPP1R9B
